Paper: PMC8044133 (part 2 of 9)
Gene lists read by software from the paper's tables and supplementary files (Rummagene). Names were converted to human gene symbols, whatever the organism studied; row order is not kept.

Column: 41467_2021_22368_MOESM4_ESM.xlsx-PC-Differentially_expressed_genes_in_PC
Caption: snRNA-seq and snATAC-seq were performed on five healthy adult kidney samples (Fig. **1**)  Supplementary Data 1
Genes (494): AAK1, ABCA10, ABCA5, ABCB1, ABCC4, ABLIM1, ABTB2, ABTB3, ACSF2, ACSL4, ACSM2A, ACSM2B, ACTB, ACTG1, ADAM10, ADAMTS16, ADAMTS17, ADGRL2, AFAP1L2, AFF1, AFM, AGBL4, AGXT2, AHI1, AKT3, ALCAM, ALDH1L1, ANK2, ANK3, APBB2, AQP2, AQP3, ARG2, ARHGAP18, ARHGAP24, ARHGAP26, ARHGAP29, ARHGAP6, ARHGEF10L, ARL15, ASAP2, ASS1, ATP1A1, ATP1B1, ATP1B3, ATP8B1, AUTS2, B4GALT1, BACH2, BBOX1, BCAR3, BHLHE40, BICD1, BICDL1, BLNK, BMPR1B, BNC2, BTG2, CA10, CA12, CACNA1D, CACNA2D3, CACNB2, CACNB4, CADM1, CADPS2, CARMIL1, CASR, CBLB, CCDC148, CCDC198, CCNL1, CD2AP, CDC42BPB, CDH1, CDK14, CDK6, CDKL1, CFLAR, CGNL1, CHSY1, CLCN5, CNGA1, CNNM2, CNTN4, COBLL1, COL4A3, COL4A4, COL4A5, COL4A6, CPEB4, CPM, CRYBG1, CRYL1, CSGALNACT1, CUBN, CYP3A5, CYRIB, DACH1, DAPK1, DCDC2, DCPS, DEFB1, DEPTOR, DGKH, DLG2, DOCK4, DOCK7, DSCAML1, DST, DTNB, DUSP1, EBNA1BP2, EFHD1, EFNA5, EGF, EGR1, ELF3, ELF5, EML6, EMX1, ENOX1, ENPEP, ERBB4, ERC1, ERRFI1, ESRRB, ESRRG, ESYT2, EYA2, EYA3, EYA4, FAAH2, FAM107B, FAM110B, FAM171A1, FAM20A, FAM81A, FARP1, FBXO21, FER, FGD3, FGF12, FGF13, FGFR2, FGGY, FHOD3, FKBP5, FMN1, FNDC3A, FOS, FOSL2, FOXO3, FRAS1, FREM1, FRMD3, FRMD4A, FRMD4B, FRY, FTCD, FXYD4, FYB2, GADD45B, GALNT11, GALNT14, GAREM1, GATA2, GATA3, GCNT2, GDF15, GLIS3, GLS, GLYAT, GOLGA4, GOLGB1, GPAT3, GPC5, GPC6, GPHN, GPX3, GRAMD1B, GRB10, GRB14, GRIP1, H2AC6, HDAC4, HELLS, HES1, HIP1, HIP1R, HMGCS2, HOXB3, HPN, HS6ST1, HS6ST2, HSD11B2, HUNK, IER3, IGF1R, IL1RAPL2, IMMP2L, INPP4B, INSR, IQUB, ITPR1, JARID2, KAZN, KCNIP1, KCNIP4, KCNJ15, KCNJ3, KCNK13, KCNQ1, KCTD8, KIF26B, KITLG, KIZ, KL, KLHL13, KNG1, KRT19, KSR2, L3MBTL4, LAMB1, LDLRAD4, LGR4, LIMCH1, LIN52, LMO7, LPCAT2, LRP2, LRRFIP1, LYN, LYPD6B, MACC1, MAGI2, MAL2, MAML2, MAP3K21, MAPK10, MAST4, MBP, MCF2L, MCTP1, MCU, MECOM, MED13L, MGAT5, MGMT, MIA2, MID1, MIOX, MME, MOB1B, MPPED2, MSR1, MSRA, MTHFD1L, MTMR10, MYH10, MYO10, MYO1B, MYO1E, MYO5A, NCKAP5, NDRG1, NEBL, NEDD4L, NEDD9, NELL1, NFAT5, NFIA, NFIB, NFKBIZ, NHS, NLK, NOX4, NPAS2, NR3C2, NR4A1, NRCAM, NRP1, NUAK2, NUP214, OSBPL10, OXR1, P3H2, PAH, PAPPA, PAPSS2, PAX8, PBX1, PCDH15, PCDH7, PDE10A, PDE4D, PDE4DIP, PDE7A, PDE7B, PDLIM5, PDZD2, PFKFB3, PGAP1, PGCKA1, PGM5, PHTF2, PIGQ, PIK3C2G, PIK3R1, PITPNC1, PKIA, PKP4, PLCB1, PLCL1, PLCL2, PLEKHA2, PLEKHA5, PLPP1, PLPPR1, PNP, PPARA, PPARG, PPM1L, PPP1R9A, PPP3CA, PRDM16, PRKAG2, PRKCA, PRKD1, PRKN, PRLR, PRODH2, PROM1, PRPS2, PRUNE2, PTBP3, PTGER3, PTH1R, PTP4A2, PTPN13, PTPN4, PTPRD, PTPRG, RAB11FIP3, RAD51B, RALBP1, RALYL, RANBP2, RANBP3L, RAP1B, RAPH1, RASAL1, RASD1, RASSF4, RBFOX1, RBPMS, RDH10, RERG, RIMBP2, RNF152, RNF19A, RNPC3, ROR2, RORA, RP1, SAMD12, SAMD4A, SASH1, SCCPDH, SCD5, SCIN, SCN2A, SCNN1B, SCNN1G, SEC14L1, SEMA6A, SEPTIN11, SEPTIN9, SGCD, SGIP1, SGMS1, SGPP1, SH3RF1, SHCBP1, SIM1, SLC11A2, SLC12A1, SLC12A3, SLC13A1, SLC13A3, SLC16A12, SLC16A9, SLC17A1, SLC1A1, SLC22A6, SLC23A2, SLC25A29, SLC26A7, SLC2A9, SLC38A1, SLC38A11, SLC3A1, SLC44A1, SLC45A4, SLC47A1, SLC4A4, SLC5A12, SLC6A13, SLC7A1, SLC7A8, SLC8A1, SLC9A2, SLC9A4, SLIT2, SMAD3, SMARCA2, SMIM5, SOBP, SORCS1, SORCS2, SOX5, SPAG16, SPAG17, SPIRE1, SQSTM1, SRGAP3, SSH2, ST3GAL4, ST3GAL6, ST6GAL1, STAM, STARD13, STIM2, STK32B, STK33, STK39, STPG2, STXBP6, SUGCT, SUSD1, SVIL, SYK, SYNE2, TACC1, TANC2, TBC1D4, TBX2, TCF7L1, TCF7L2, TFCP2L1, THSD4, THSD7A, TINAG, TMEM178A, TMEM51, TMEM52B, TMTC2, TNRC6A, TNS1, TOP6BL, TOX, TOX3, TPM4, TPST1, TRAK1, TRAPPC9, TRERF1, TRHDE, TRPM3, TRPM7, TRPS1, TSC22D2, TSPAN5, TTC28, UBE2E2, UGT2B7, UMOD, USP53, VAV2, VEPH1, VPS37B, WDFY3, WNK4, WSB1, WWC1, WWTR1, ZBTB16, ZC3HAV1, ZDHHC14, ZFP36, ZNF208, ZNF331, ZNF385D, ZNF704

Column: 41467_2021_22368_MOESM4_ESM.xlsx-ICA-Differentially_expressed_genes_in_ICA
Caption: snRNA-seq and snATAC-seq were performed on five healthy adult kidney samples (Fig. **1**)  Supplementary Data 1
Genes (589): ABCA10, ABCA5, ABCC4, ABCC5, ABHD2, ABLIM1, ABTB3, ACSF2, ACSL4, ACSM2A, ACSM2B, ADAMTS16, ADAMTS17, ADAMTS9, ADAMTSL1, ADGRF1, ADGRF5, ADIPOR2, ADTRP, AFF1, AFM, AGAP1, AGXT2, AHCYL2, ALCAM, ALDH1L1, AMFR, ANK2, ANK3, ANKRD22, ANKRD44, ANXA4, APBB2, APP, AQP6, ARHGAP18, ARHGAP24, ARHGAP26, ARHGAP29, ARHGEF28, ARID5B, ARL15, ASAP1, ASS1, ASXL1, ATP10D, ATP1B1, ATP6AP2, ATP6V0A4, ATP6V0D2, ATP6V1A, ATP6V1C2, ATP6V1G3, ATP6V1H, ATP9A, AUTS2, BACE2, BAIAP2L1, BBOX1, BHMT2, BICC1, BICD1, BNC2, C12orf75, CA10, CA12, CA8, CAB39, CACNA1D, CACNA2D1, CACNA2D3, CACNB2, CACNB4, CADM1, CADPS2, CAMSAP2, CASR, CASZ1, CBLB, CCBE1, CCDC148, CCDC178, CCDC30, CCDC68, CCSER1, CDC42SE2, CDH1, CDK14, CDK6, CDYL2, CELF2, CFLAR, CFTR, CHL1, CLASP1, CLCN5, CLCNKB, CLDN10, CLIP1, CLNK, CNKSR3, CNNM2, CNTN4, CNTNAP3B, CNTNAP5, COL18A1, COL24A1, COL4A1, COL4A2, COL4A4, COL4A5, COL6A1, CPM, CPNE8, CRYBG3, CSGALNACT1, CUBN, CYFIP2, CYP3A5, CYRIB, DACH1, DAP, DCDC2, DCLK2, DDAH1, DEFB1, DEPTOR, DGKI, DIP2C, DLG2, DMD, DMGDH, DMRT2, DNM3, DOCK10, DOCK4, DOCK8, DPY19L2, DSCAML1, DSG2, DST, DYNC2H1, EBNA1BP2, EDARADD, EFCAB13, EGF, EGFR, EGLN1, EHBP1, EHHADH, ELAVL2, ELOVL7, ENOX1, ENPEP, EPB41L3, EPS8, ERBB4, ERC2, ERRFI1, ESRRB, ESRRG, EXOC6, EXOSC7, EYA2, EZR, FAM107B, FAM110B, FAM120B, FAM13C, FAM171A1, FAT1, FBN3, FBXO34, FGF12, FGF9, FGGY, FHOD3, FKBP5, FMN1, FMNL2, FNBP1L, FNDC3A, FOXI1, FOXN3, FOXO1, FOXP1, FRAS1, FREM1, FRMD3, FRMD4A, FRMD4B, FRY, FTCD, FYB2, GAB1, GALNT10, GALNT14, GALNT17, GALNT18, GAS2, GBE1, GHR, GLCCI1, GLDC, GLS, GLYAT, GMPR, GNAQ, GNG12, GOLGA4, GPAT3, GPC5, GPC6, GPRIN3, GPT2, GPX3, GRAMD1B, GRB10, GRB14, GRIP1, GRIP2, GULP1, HEPACAM2, HIP1, HIPK2, HMBOX1, HS6ST2, HS6ST3, HSPA1A, IGFBP5, IL18, IMMP2L, INPP4A, INPP4B, INSR, IPCEF1, IRS1, ITGA6, ITGAV, ITGB8, ITIH5, ITPR1, ITPR2, IVNS1ABP, JADE1, KANK1, KAZN, KBTBD12, KCNG3, KCNIP4, KCNJ15, KCNJ16, KCNK1, KCTD8, KIAA1328, KIF13A, KIF21A, KIFC3, KIT, KL, KLHL13, KNG1, LAMA2, LDLRAD4, LEF1, LGR4, LIMA1, LIMS1, LIN7A, LITAF, LMO7, LOC107983987, LRCH1, LRMDA, LRP1B, LRP2, LRRFIP2, LRRK2, MACF1, MAGI1, MAGI2, MAGI3, MAL, MAML2, MAP3K13, MAP3K20, MAP4K3, MAPRE2, MAPRE3, MBOAT1, MCF2L, MCU, MEGF9, MFHAS1, MGAT5, MIOX, MLLT3, MME, MOB1B, MOB3B, MPP7, MPPED2, MSI2, MSRA, MTHFD1L, MTSS1, MYO10, MYO1B, MYO1D, N4BP2L2, NAALADL2, NCKAP5, NCOA2, NCOA7, NEDD4L, NEDD9, NEURL1, NFE2L2, NFIB, NHS, NLGN1, NNT, NOX4, NPC1, NPNT, NR3C2, NRDC, NRP1, NRXN3, NSUN7, NTN1, NTN4, NUDT4, NXPH2, OXR1, P3H2, PACRG, PACS1, PAH, PAK5, PALLD, PARD3, PARVB, PBX1, PBX3, PCDH15, PCDH9, PCED1B, PCLO, PCNX4, PCSK5, PDE10A, PDE1A, PDE1C, PDE4D, PDK4, PDZD2, PDZRN3, PELI2, PHACTR1, PHKB, PHLPP1, PICALM, PIK3C2G, PIP5K1B, PITPNC1, PKHD1, PKP4, PLCB1, PLCB4, PLCG2, PLCH1, PLCL1, PLCL2, PLEKHA5, PLPP1, PLPP4, PLXDC2, PNPLA8, PPARA, PPARG, PPFIBP1, PPFIBP2, PPP1R12B, PPP2R3A, PPP2R5A, PRICKLE2, PRKAA2, PRKAG2, PRKCA, PRKCE, PRKD1, PRKG1, PRKN, PRLR, PRODH2, PRUNE2, PSD3, PTBP3, PTGER3, PTH1R, PTH2R, PTPN14, PTPRD, PTPRJ, PTPRM, PXK, PYY, RAB11FIP3, RAB31, RACGAP1, RAD54L2, RAI14, RALGPS2, RALYL, RAPGEF2, RARB, RASSF4, RASSF8, RBFOX1, RBMS1, RCAN2, RHBG, RHCG, RHOBTB3, RICTOR, RIN2, RNF150, RNF152, RNF169, RNF212B, RNPC3, RP1, RTN1, RUFY3, SAMD5, SAT1, SBF2, SCAMP1, SCIN, SCN2A, SDC2, SDK1, SEMA3C, SEMA6D, SGIP1, SGK3, SGPP1, SGPP2, SH2D4A, SH3D19, SHOC1, SHROOM3, SHROOM4, SIM1, SIPA1L1, SIPA1L2, SKAP1, SLC12A1, SLC12A3, SLC13A1, SLC13A3, SLC16A12, SLC16A7, SLC16A9, SLC17A1, SLC1A1, SLC22A23, SLC22A6, SLC26A7, SLC2A13, SLC2A9, SLC43A2, SLC47A1, SLC4A1, SLC4A4, SLC4A7, SLC4A9, SLC5A12, SLC6A13, SLC7A8, SLC8A1, SLIT2, SMURF1, SMYD3, SNTB1, SNX29, SORCS1, SOX5, SOX6, SPOPL, SPPL3, SPRED2, SPTLC2, SSBP2, ST3GAL1, ST3GAL6, ST8SIA6, STAC2, STAP1, STARD13, STIM1, STK3, STK32B, STK33, STK39, STPG2, STUM, SUGCT, SUSD1, SVEP1, SVIL, SYNE1, SYNE2, SYT10, SYT17, TACC1, TBC1D1, TBC1D14, TBC1D4, TBL1X, TCF7L1, TENM1, TFCP2L1, TFDP2, THRB, THSD4, THSD7A, THSD7B, TIMD4, TINAG, TLN2, TMCO4, TMEM101, TMEM116, TMEM117, TMEM213, TMEM52B, TMEM65, TMPRSS2, TMTC2, TNS1, TOP6BL, TOX, TPCN1, TRABD2B, TRHDE, TRIM2, TRIO, TRPM3, TRPM7, TSC22D1, TSC22D2, TSPAN5, TTC28, TTC39B, TXNIP, UAP1, UBE2E2, UBE2QL1, UBL3, UBR3, UGT2B7, UGT8, UHMK1, ULK4, UMAD1, UMOD, UNC5D, UST, UTRN, VAT1L, VWA5B1, WDFY2, WIPF1, WNK1, WNK3, WNK4, WWP1, WWTR1, XPR1, YAF2, ZBTB20, ZDHHC14, ZHX3, ZMPSTE24, ZNF385D, ZNRF3, ZSWIM6

Column: 41467_2021_22368_MOESM4_ESM.xlsx-ICB-Differentially_expressed_genes_in_ICB
Caption: snRNA-seq and snATAC-seq were performed on five healthy adult kidney samples (Fig. **1**)  Supplementary Data 1
Genes (605): ABCC4, ABHD3, ABLIM1, ACACB, ACAT1, ACSF2, ACSM2A, ACSM2B, ACSS3, ACTR3C, ADAMTS16, ADAMTS17, ADAMTS18, ADAMTS9, ADAMTSL1, ADAMTSL3, ADGRL2, AFDN, AFM, AFMID, AGAP1, AGBL4, AGXT2, AK3, AKT3, ALCAM, ANGPT1, ANK2, ANK3, ANKRD44, ANXA11, ANXA4, AOPEP, ARFGEF1, ARHGAP18, ARHGAP24, ARHGAP26, ARHGAP29, ARHGAP6, ARHGEF7, ARID5B, ARL15, ARSJ, ASAP2, ASS1, ASTN2, ASXL1, ATL2, ATP10D, ATP1A1, ATP1B1, ATP6AP2, ATP6V0A4, ATP6V0D2, ATP6V1A, ATP6V1C2, ATP6V1G3, ATP6V1H, ATP9A, ATXN1, AUTS2, B4GALNT2, BACE2, BACH1, BACH2, BAIAP2L1, BBOX1, BCAP29, BCO2, BHMT2, BICC1, BICDL1, BMPR1B, BNC2, BNIP3L, BTBD9, CA10, CA12, CA8, CAB39, CACHD1, CACNA2D3, CACNB4, CADM1, CADPS2, CAMK1D, CAMK2D, CAMTA1, CAPZB, CARMIL1, CASR, CBLB, CCBE1, CCDC148, CCDC178, CCDC198, CCDC200, CCDC30, CCDC68, CCSER1, CD9, CDA, CDC42BPB, CDC42SE2, CDH1, CDH12, CDK14, CDKAL1, CDKL1, CELF2, CERS4, CFLAR, CFTR, CGNL1, CLDN1, CLDN10, CLNK, CMYA5, CNKSR3, CNNM2, CNTN4, CNTNAP3B, COBLL1, COG5, COL4A1, COL4A2, COL4A4, COL4A5, COL6A1, CPEB3, CPM, CRIM1, CRYL1, CSMD3, CTBP2, CTDSPL, CUBN, CUL5, CYFIP2, CYP3A5, CYTH1, DACH1, DAP, DCDC2, DCLK2, DEFB1, DEPTOR, DGKH, DGKI, DIP2C, DLG2, DLG5, DMXL1, DNAH11, DNAH7, DNM3, DOCK5, DOCK8, DOP1B, DPY19L2, DSCAML1, DTNB, DYNC2H1, DYNC2I1, EBNA1BP2, EFNA5, EGF, EGFR, EGLN1, EHBP1, EIPR1, ELF2, ENOX1, ENPEP, EPS8, ERBB4, ERRFI1, ESRRB, ESRRG, EVA1C, EYA2, FAAH2, FAM110B, FAM117B, FAM120B, FAM13C, FAM171A1, FAT1, FBN3, FGF13, FGF9, FGGY, FHIT, FHOD3, FKBP5, FMN1, FNBP1L, FOXI1, FOXN3, FOXO1, FOXP1, FRAS1, FREM1, FRMD3, FRMD4A, FRMD4B, FRMPD4, FRY, FTCD, FYB2, GALNT14, GALNT17, GALNT18, GALNT7, GAREM1, GCNT2, GHR, GLCCI1, GLDC, GLIS3, GLUD1, GLYAT, GNAQ, GNGT1, GOLGA4, GPAT3, GPC3, GPC5, GPC6, GPD1L, GPHN, GPRIN3, GPSM2, GPX3, GRAMD1B, GRB10, GRIN2A, GRIP1, GRM8, HEPACAM2, HERC1, HIBCH, HIP1, HIPK2, HIPK3, HMBOX1, HNF4G, HOXB3, HPN, HS6ST2, IFT88, IGF1R, IGF2BP2, IGFBP5, IGFBP7, IL18, IMMP2L, INPP4A, INPP4B, INSIG2, INSRR, IQGAP2, IRS1, ITGA2, ITGA6, ITGB8, ITIH5, ITPK1, ITSN2, IVNS1ABP, JADE1, JARID2, KANK1, KCNIP4, KCNJ15, KCNJ16, KCNJ3, KCNJ6, KCNQ3, KDM7A, KIF13B, KIFC3, KLF6, KLHL13, KNG1, KRT7, LAMA2, LDLRAD4, LGALS3, LGR4, LIFR, LIMCH1, LIMS1, LITAF, LPAR1, LRCH1, LRMDA, LRP1B, LRP2, LRRFIP1, MACF1, MACO1, MACROD2, MAGI1, MAGI2, MAGI3, MAL, MAML2, MAN1A1, MAN1C1, MAN2A1, MAP3K5, MAP3K8, MAP4, MAP7, MAPK10, MBD5, MBOAT1, MBOAT2, MCU, MDFIC, MECOM, MEGF9, MFHAS1, MIOX, MLLT3, MME, MOB1B, MOB3B, MPPED2, MRTFA, MSI2, MSRA, MTR, MVB12B, MYO10, MYO3B, MYO6, MYRIP, NAALADL2, NAV2, NCKAP5, NCOA7, NEBL, NEDD4L, NEDD9, NEURL1, NFE2L2, NFIA, NFIB, NHS, NIN, NOX4, NR3C2, NRP1, NSUN7, NTN1, NTRK1, NUMB, NXPH2, OSBPL3, OXCT1, PACRG, PACS1, PAH, PAM, PARVB, PBX1, PCDH9, PCMTD2, PCNX4, PDE10A, PDE1A, PDE1C, PDE4DIP, PDK4, PDZD2, PHACTR1, PHACTR2, PHLDB2, PICALM, PIK3C2G, PITPNC1, PKHD1, PKP4, PLCB1, PLCE1, PLCG2, PLCL2, PLPP3, PLPPR1, PPARA, PPARG, PPARGC1A, PPFIBP1, PPM1E, PPP2R3A, PPP2R5A, PPP3CA, PRICKLE2, PRKAA2, PRKCE, PRKD1, PRKDC, PRKG1, PRKN, PRODH2, PSD3, PTBP3, PTGER3, PTGFR, PTH1R, PTH2R, PTPN13, PTPN21, PTPN4, PTPRC, PTPRD, PTPRG, PTPRJ, PTPRM, PXK, QKI, RAB11FIP3, RABGAP1L, RAD51B, RALGAPA2, RALGPS2, RALYL, RANBP3L, RAPGEF1, RBFOX1, RBMS1, RCAN2, RERG, RETREG1, RFTN1, RGS7, RHBG, RICTOR, RIMKLB, RIPOR2, RNF150, RNF152, RNPC3, RORA, RP1, RPS6KA3, RTN1, RUNX2, SACK1B, SAMD12, SAMD4A, SAMD5, SASH1, SCAI, SCD5, SCIN, SCML1, SCN2A, SCNN1A, SDC2, SDK1, SEMA3C, SEMA5A, SEMA6D, SERGEF, SESTD1, SGIP1, SGMS1, SGPP1, SGPP2, SHANK2, SHROOM4, SIK3, SIPA1L3, SKAP1, SLC12A1, SLC12A3, SLC12A6, SLC13A1, SLC13A3, SLC16A12, SLC16A7, SLC16A9, SLC17A1, SLC1A1, SLC22A23, SLC22A6, SLC26A4, SLC2A9, SLC35F3, SLC38A11, SLC3A1, SLC43A2, SLC4A4, SLC4A9, SLC5A12, SLC6A13, SLC7A8, SLC8A1, SLIT2, SMAP1, SMG7, SMURF1, SNED1, SNTB1, SORCS1, SOX5, SOX6, SPAG16, SPAG9, SPIRE1, SPTLC2, SPTLC3, SSBP3, ST3GAL1, ST3GAL6, ST6GAL1, STAC2, STARD13, STIM1, STK3, STK32B, STK39, STOX2, STRN, SUGCT, SUSD1, SVOPL, SYNE1, TACC1, TACC2, TBC1D1, TBC1D14, TBC1D4, TBL1X, TFCP2L1, TGFBR2, THRB, THSD4, TIAM1, TINAG, TLDC2, TLE1, TLN2, TMCC1, TMEM117, TMEM163, TMEM213, TMEM51, TMEM52B, TMEM65, TMPRSS2, TMTC2, TNFAIP8, TNRC6A, TNS1, TOX, TPCN1, TPD52, TRABD2B, TRHDE, TRMT9B, TRPC1, TRPM3, TRPM7, TSC22D1, TSC22D2, TSPAN14, TSPAN8, TSPAN9, TTC28, TTC39B, UAP1, UBE2H, UBE2QL1, UBL3, UGT2B7, ULK4, UMOD, UNC13C, USP3, USP9X, UTRN, VAV3, WDR72, WFDC2, WLS, WNK1, WNK4, WWTR1, XKR6, ZBTB16, ZBTB20, ZDHHC14, ZFAND3, ZFYVE16, ZMIZ1, ZNF385B, ZNF385D, ZNF431, ZNF618, ZNF654, ZSWIM6

Column: 41467_2021_22368_MOESM4_ESM.xlsx-PODO-Differentially_expressed_genes_in_PODO
Caption: snRNA-seq and snATAC-seq were performed on five healthy adult kidney samples (Fig. **1**)  Supplementary Data 1
Genes (865): AAK1, AASS, ABCA5, ABI1, ABLIM1, ABLIM2, ABTB2, ABTB3, ACACB, ACSF2, ACSL4, ACSM2A, ACSM2B, ACTN4, ADAM28, ADAMTS16, ADAMTS17, ADAMTS19, ADAMTS9, ADD3, ADGRL2, ADORA1, AFAP1L2, AFDN, AFF1, AFM, AGAP1, AGBL4, AGXT2, AHCYL2, AK3, AKT3, ALDH1L1, ALS2CL, ANK2, ANK3, ANKRD33B, ANKRD44, ANKS1B, ANXA2, APBA1, APBB2, APP, APPBP2, ARHGAP23, ARHGAP24, ARHGAP26, ARHGAP28, ARHGAP29, ARHGAP32, ARHGAP6, ARHGEF12, ARHGEF26, ARHGEF28, ARHGEF3, ARHGEF38, ARID5B, ARL13B, ARL15, ARMH4, ARRB1, ARRDC4, ASAP2, ASS1, ASTN2, ATP10A, ATP10D, ATP1A1, ATP1B1, ATP6V0A4, ATP6V1H, ATP8B1, ATRNL1, AUTS2, BABAM2, BACE2, BACH1, BBOX1, BCAM, BCAR3, BCAS3, BCKDHB, BCL2, BHMT2, BICC1, BICD1, BICDL1, BLNK, BMP7, BMPR1B, BNC2, C12orf56, C1orf21, CA10, CA12, CAB39, CACHD1, CACNA1D, CACNA2D3, CACNB2, CACNB4, CADM1, CADPS2, CAMSAP2, CAPN2, CARMIL1, CASR, CAST, CASZ1, CBLB, CCBE1, CCDC178, CCDC198, CCDC6, CCDC91, CCN2, CCSER1, CD47, CDC14A, CDC42BPA, CDC42EP3, CDH16, CDK14, CDKL1, CDKN1C, CDS1, CEACAM19, CEMIP2, CEP112, CEP85L, CERS6, CGNL1, CHD7, CHI3L1, CHN1, CITED2, CLASP1, CLCN5, CLCNKB, CLDN10, CLEC16A, CLIC5, CLIP4, CLMN, CMYA5, CNNM2, CNTN1, CNTNAP3B, COBL, COBLL1, COL18A1, COL4A1, COL4A2, COL4A3, COL4A4, COL4A5, CORO2B, CPEB3, CPM, CPNE4, CPNE8, CR1, CRACD, CRIM1, CRYBG1, CRYL1, CSGALNACT1, CSPP1, CTDSPL, CTNNA3, CTTNBP2, CUBN, CUX1, CYFIP2, CYP3A5, DACH1, DACH2, DAPK1, DCBLD2, DCDC2, DCN, DDAH1, DDN, DEFB1, DEPTOR, DHRS3, DIAPH1, DIP2B, DIP2C, DLG2, DLG5, DMD, DMGDH, DNAH14, DNAH9, DNM2, DOCK4, DOCK5, DPP6, DPY19L2, DPY19L3, DPYD, DPYSL2, DSCAML1, DST, DTNA, DYNC1I1, EBNA1BP2, EFCAB13, EFHD1, EFNA5, EGF, EIF3M, ELOVL7, EML4, ENOSF1, ENOX1, ENPEP, EPB41L1, EPB41L3, EPB41L5, EPHA7, EPS8, ERBB4, ERBIN, ERC1, ERC2, ERRFI1, ESRRB, ESRRG, EVL, EXPH5, EXT1, F3, F5, FAAH2, FAF1, FAM107B, FAM171A1, FAM81A, FAM89A, FARP1, FAT1, FBXL7, FBXO21, FBXO34, FCHSD2, FERMT2, FGD4, FGF1, FGF13, FGGY, FHIP1A, FHIT, FHOD3, FIGN, FLNB, FLRT2, FLRT3, FMN1, FMN2, FMNL2, FNBP1, FNDC3A, FNDC3B, FNIP2, FOXN3, FOXO1, FOXP1, FRAS1, FREM1, FREM2, FRK, FRMD1, FRMD3, FRMD4B, FRY, FTCD, FYN, GALNT14, GALNT18, GAS7, GCNT2, GHR, GLDC, GLG1, GLIS3, GLS, GLYAT, GMDS, GOLGA4, GOLIM4, GOT1, GPAT3, GPC5, GPC6, GPRIN3, GPSM1, GPX3, GRAMD1B, GRAMD2B, GRB10, GRB14, GRHL2, GRIK2, GRIP1, GRK3, GRK5, GSE1, GSN, GULP1, HIBADH, HIF1A, HIP1, HIVEP2, HMGN3, HOXB3, HPGD, HPN, HS3ST3A1, HS3ST3B1, HS6ST2, HSD11B2, HSPA12A, HTRA1, HYCC1, ICA1, IGF1, IGF1R, IGFBP2, IKZF2, IL1RAP, ILDR2, INF2, INPP4B, INTS12, IPCEF1, IQCJ-SCHIP1, IQGAP2, IQSEC2, IRAK3, ITGA1, ITGA2, ITGA3, ITGA6, ITGAV, ITGB8, ITIH5, ITM2B, ITPR1, ITPR2, IVNS1ABP, JAK2, JAKMIP2, JAZF1, JPH1, KANK1, KATNAL2, KAZN, KCND3, KCNIP4, KCNJ15, KCNJ16, KCNJ3, KCNQ1, KCNT2, KCTD1, KIAA1217, KIF12, KIF13A, KIF13B, KIFC3, KIRREL1, KLF12, KLF7, KLHL13, KLHL29, KLHL3, KLHL42, KNG1, L3MBTL4, LAMA3, LAMA5, LAMB1, LARGE1, LDLRAD4, LEPR, LGALS8, LHFPL6, LIFR, LIMCH1, LIMS1, LIMS2, LLGL2, LMO7, LMX1B, LNX1, LNX2, LPCAT2, LPP, LRBA, LRCH1, LRMDA, LRP1B, LRP2, LRRC2, MACF1, MAFB, MAGI1, MAGI2, MAGI3, MAL, MAML2, MAML3, MAN1A1, MAP1B, MAP2, MAP3K13, MAP3K20, MAP6, MAP7, MAPK8, MBD2, MCC, MCF2L, MCTP2, MDFIC, ME3, MECOM, MED27, MEF2A, MFHAS1, MFSD6, MGAT5, MIA2, MIB1, MICAL2, MIOX, MITF, MKLN1, MME, MMP16, MOB1B, MOB3B, MPC1, MPPED2, MRTFB, MSRA, MSRB3, MTR, MTSS1, MTUS1, MXRA8, MYH9, MYL9, MYO10, MYO1B, MYO1D, MYO1E, MYO3B, MYO6, MYO9A, NAALADL2, NALCN, NAPEPLD, NBPF14, NCKAP5, NCOA7, NDNF, NEBL, NECAB1, NEDD4L, NEDD9, NES, NFASC, NFE2L2, NFIA, NFIB, NHS, NINL, NKD1, NLGN1, NLK, NNT, NOTCH2, NPAS3, NPHS1, NPHS2, NPNT, NPR3, NR3C2, NR6A1, NRIP1, NRP1, NTN4, NTNG1, NUDCD1, NUDT4, NXN, OGDHL, OPHN1, OSBPL3, OXR1, PABPN1, PACRG, PAH, PAK1, PALLD, PALS1, PAM, PAN3, PAPSS1, PAQR5, PARD3, PARD3B, PARD6G, PARVA, PATJ, PAWR, PAX2, PAX8, PBX1, PCCA, PCDH9, PCED1B, PCLO, PCMTD1, PCMTD2, PCOLCE2, PDE1A, PDE3A, PDE4D, PDE4DIP, PDE7A, PDE7B, PDE8A, PDGFRB, PDK4, PDLIM5, PDZD2, PDZRN3, PGCKA1, PHACTR1, PHACTR3, PHACTR4, PHF21B, PHYHIP, PICALM, PIK3C2G, PKHD1, PKP4, PLA2R1, PLCB1, PLCE1, PLCG2, PLCL1, PLEKHA6, PLEKHA7, PLEKHG1, PLEKHH2, PLOD2, PLPPR1, PODXL, PPA1, PPARA, PPARG, PPARGC1A, PPFIA4, PPFIBP1, PPM1L, PPP2R2B, PPP2R3A, PPP6R2, PRDM16, PRDM5, PRKAG2, PRKAR2B, PRKCA, PRKCE, PRKCI, PRKG1, PRKN, PRLR, PRODH2, PSD3, PTBP3, PTGER3, PTGER4, PTH2R, PTPN13, PTPN14, PTPN21, PTPN3, PTPN4, PTPRD, PTPRJ, PTPRK, PTPRM, PTPRO, PTPRQ, QKI, QTMAN, RAB11FIP3, RABGAP1L, RAD23B, RAD51B, RALGPS1, RALGPS2, RALYL, RAMP1, RANBP3L, RAP1GAP2, RASSF4, RASSF8, RBBP8, RBFOX1, RBM47, RBMS1, RBPMS, REPS1, RERG, RETREG1, RGL3, RHOBTB3, RIN2, RIPOR1, RNF145, RNF152, RNPC3, ROBO1, ROBO2, ROCK1, RORA, RP1, RYR3, SAMD12, SAMD5, SASH1, SAT1, SBF2, SBSPON, SCIN, SCN2A, SCNN1A, SDC2, SDK1, SEMA5A, SEMA6D, SEPTIN11, SERINC5, SERPINI2, SETBP1, SETD2, SFMBT2, SGIP1, SGPP2, SH3BGRL2, SH3RF1, SH3YL1, SHANK2, SHISA6, SHROOM4, SIK2, SIM1, SIPA1L3, SKAP1, SLC12A1, SLC12A3, SLC13A1, SLC13A3, SLC16A10, SLC16A12, SLC16A7, SLC16A9, SLC17A1, SLC1A1, SLC22A6, SLC25A37, SLC2A13, SLC2A9, SLC35D4, SLC38A1, SLC3A1, SLC43A2, SLC45A1, SLC4A4, SLC5A12, SLC6A13, SLC7A8, SLC8A1, SLIT2, SLK, SMAD3, SMAD6, SMYD3, SNCA, SNX25, SNX29, SOBP, SORBS2, SORCS1, SORT1, SOX5, SPAG16, SPARC, SPATA18, SPATS2L, SPOCK1, SPOCK2, SPSB1, SPTB, SPTBN1, SRGAP1, SRGAP2, SRGAP2B, SRGAP2C, SRPK2, SRRM2, SSBP2, SSH2, ST3GAL1, ST3GAL6, ST6GALNAC3, STARD13, STAT1, STK3, STK32B, STK39, STPG2, SUCLG1, SUGCT, SULF1, SULF2, SULT1C2, SYNE2, SYNJ2, SYNPO, SYT9, TACC1, TACR3, TAF15, TANC1, TANC2, TBC1D14, TBC1D4, TBC1D8, TBC1D9, TBXAS1, TCF12, TCF21, TCF7L1, TEAD1, TENM2, TENM3, TET2, TET3, TFCP2L1, TGFBR3, THRB, THSD4, THSD7A, TINAG, TJP1, TLE4, TLN2, TMCC3, TMEM117, TMEM150C, TMEM178A, TMEM213, TMEM266, TMEM51, TMEM52B, TMEM72, TMOD1, TMOD3, TMPRSS2, TMTC2, TNIK, TNNT2, TNRC6A, TNRC6B, TNS1, TNS2, TNS3, TOM1L2, TOX, TOX3, TPCN1, TPST1, TRABD2B, TRAM2, TRAPPC10, TRHDE, TRIB2, TRIM2, TRIO, TRPC6, TRPM3, TRPM7, TRPS1, TSC22D2, TSC22D3, TSGA10, TSHZ1, TSHZ3, TSPAN2, TSPAN9, TTLL7, TUSC3, TXNRD1, TYRO3, UACA, UBE2H, UGT2B7, UMOD, UNC5C, USP24, USP46, UTRN, VAV3, VCL, VEGFA, VEPH1, VIM, VMP1, VTI1A, VWA8, WASHC1, WASL, WDFY2, WDR26, WDR49, WDR72, WIPF3, WLS, WNK1, WNK4, WT1, WWC1, WWOX, WWP1, XKR4, XYLT1, ZBTB16, ZBTB46, ZBTB7C, ZDHHC14, ZDHHC6, ZEB2, ZFAND5, ZFPM2, ZFYVE9, ZHX3, ZNF124, ZNF385B, ZNF385D, ZNF462, ZNF521, ZNF609, ZNF618, ZNF804A, ZNRF3, ZSWIM5, ZSWIM6

Column: 41467_2021_22368_MOESM4_ESM.xlsx-ENDO-Differentially_expressed_genes_in_ENDO
Caption: snRNA-seq and snATAC-seq were performed on five healthy adult kidney samples (Fig. **1**)  Supplementary Data 1
Genes (809): A2M, ABCA10, ABCA5, ABCC1, ABCG1, ABLIM1, ABR, ABTB2, ABTB3, ACAP2, ACOT11, ACSF2, ACSL4, ACSM2A, ACSM2B, ACSS3, ACTR3C, ADAMTS16, ADAMTS17, ADAMTS6, ADARB1, ADCY1, ADCY4, ADD1, ADGRB3, ADGRF5, ADGRL2, ADGRL4, ADIPOR2, AFAP1L1, AFF1, AFM, AGAP1, AGBL4, AGXT2, AIG1, AK3, AKAP12, AKAP13, AKAP6, AKT3, ALDH1L1, ANK2, ANK3, ANKRD36, ANKRD44, ANKS1A, ANO6, APP, AR, ARAP3, ARGLU1, ARHGAP24, ARHGAP26, ARHGAP29, ARHGAP31, ARHGAP6, ARHGEF10L, ARHGEF28, ARHGEF3, ARHGEF38, ARID5B, ARL15, ARRDC2, ASAP1, ASS1, ASTN2, ATP11C, ATP1A1, ATP1B1, ATP2B4, ATP6V0A4, ATP8B1, ATXN1, B2M, BACE2, BBOX1, BCL2, BHMT2, BICC1, BICDL1, BLNK, BMP6, BMPR1A, BMPR1B, BMPR2, BNC2, BOC, BTNL9, CA10, CA12, CACNA1C, CACNA1D, CACNA2D3, CACNB2, CACNB4, CADM1, CALCOCO2, CALCRL, CALD1, CAMK1D, CARD8, CASR, CASZ1, CAVIN2, CCDC148, CCDC178, CCDC198, CCDC85A, CCDC91, CCNY, CCSER1, CD109, CD34, CD9, CD99, CDC42BPA, CDH13, CDH5, CDK14, CDK17, CEACAM1, CECR2, CEP112, CFAP161, CFLAR, CGNL1, CHN1, CHRM3, CHST11, CHSY1, CIITA, CLCN5, CLCNKB, CLDN10, CLEC1A, CLIC4, CLMN, CMTM4, CMTM8, CMYA5, CNN3, CNNM2, CNST, CNTN4, CNTNAP3B, COBL, COBLL1, COL18A1, COL4A1, COL4A2, COL4A3, COL4A4, COL4A5, CPAMD8, CPEB4, CPM, CPNE8, CRYL1, CTDSPL, CTNNB1, CTTNBP2NL, CUBN, CYFIP2, CYP3A5, CYRIB, CYTH3, CYYR1, DAB1, DACH1, DCDC2, DDAH1, DDIT4, DEFB1, DENND3, DEPTOR, DGKE, DGKH, DHRS3, DIP2C, DLC1, DLG2, DMGDH, DNAH14, DNAH7, DNAJC1, DNASE1L3, DNM3, DOCK4, DOCK6, DOCK9, DOK6, DPP6, DPY19L2, DPYD, DUSP1, DYSF, EBF1, EBNA1BP2, EFHD1, EFNA5, EFNB2, EGF, EGFL7, EHD4, ELK3, ELMO1, EMCN, EML1, EMP1, ENG, ENOSF1, ENOX1, ENPEP, ENTPD1, EPAS1, EPB41L1, EPB41L2, EPB41L3, EPB41L4A, EPB41L5, EPHA4, EPS8, EPS8L2, ERBB4, ERG, ERRFI1, ESRRB, ESRRG, ETS1, ETS2, ETV6, EVA1C, EXOC3L2, EXOC6, EXOC6B, EXT1, EZR, F8, FAAH2, FAM107B, FAR2, FARP1, FAT1, FAT4, FBN1, FBXL7, FCHSD2, FGD4, FGD5, FGF13, FGFR1, FGGY, FHIP1A, FHIT, FHOD3, FKBP5, FLI1, FLT1, FLT4, FMN1, FMNL2, FMNL3, FNBP1, FOXN3, FRAS1, FREM1, FREM2, FRK, FRMD4B, FRYL, FTCD, FUT8, FYN, GALNT14, GALNT15, GAREM1, GARRE1, GAS6, GCNT2, GFOD1, GIMAP8, GLDC, GLIS3, GLS, GLYAT, GNA14, GNAQ, GNB1, GNGT1, GPAT3, GPC5, GPC6, GPHN, GPM6A, GPRIN3, GPX3, GRAMD1B, GRB10, GRB14, GRHL2, GRIP1, GRK5, GSE1, GSK3B, GSN, GTF2IRD1, GULP1, HECW2, HEG1, HERC1, HERPUD1, HIBADH, HIF3A, HIPK2, HIVEP3, HLA-B, HLA-DRB1, HLA-E, HMBOX1, HPN, HS6ST2, HSD11B2, HSPG2, ID1, IFI16, IFI44, IFI44L, IFNGR1, IGFBP5, IGFBP7, IKBKB, IL4R, IL6ST, IMMP2L, INPP5D, IPCEF1, IQGAP2, IRAK3, ITGA1, ITGA2, ITGA8, ITGA9, ITGB8, ITPR1, ITPR2, ITPRIP, ITSN2, IVNS1ABP, JAM3, JMJD1C, KALRN, KANK1, KANK3, KANSL1L, KAT6A, KAZN, KCNIP4, KCNJ15, KCNJ16, KCNJ3, KCNMB4, KCNQ1, KCTD1, KCTD8, KDR, KIAA1217, KIAA1671, KIAA1958, KIF12, KIF13A, KIF26B, KLF2, KLF7, KLF9, KLHL13, KLHL3, KLHL5, KNG1, L3MBTL4, LAMB1, LDB2, LDLRAD4, LGR4, LHFPL6, LIFR, LIMA1, LIMCH1, LIMS2, LLGL2, LMCD1, LMO7, LRBA, LRCH1, LRP1B, LRP2, LRRFIP1, MACF1, MAGED1, MAGI1, MAGI2, MAL, MAML2, MAML3, MAN2A1, MAP2, MAP3K13, MAP4, MAP4K4, MAP7, MAPK10, MAST4, MBNL1, MCC, MECOM, MED13L, MEF2A, MEF2C, MEIS2, MGAT4A, MIOX, MITF, MKLN1, MME, MOB1B, MPC1, MRPS6, MSN, MSRB3, MT-CO1, MT2A, MTR, MTSS1, MTUS1, MYO1B, MYO3B, MYO9A, NAALADL2, NAV1, NAV3, NCALD, NCKAP5, NCOA3, NCOA7, NEBL, NEDD4, NEDD4L, NEDD9, NELL1, NFE2L2, NFIA, NFIB, NHERF2, NHS, NHSL1, NINL, NKTR, NLGN1, NLRP1, NOS1AP, NOSTRIN, NOTCH4, NOVA2, NOX4, NR3C1, NR3C2, NR6A1, NRG3, NRP1, NT5DC1, NTN4, NUAK1, NUCB2, NXN, ODF2L, OGDHL, OSBPL3, OSMR, OXR1, P3H2, PACRG, PAH, PALD1, PALMD, PAQR5, PARD3, PARD3B, PARP14, PARVB, PATJ, PAWR, PAX2, PAX8, PBX1, PCCA, PCDH15, PCDH9, PCED1B, PCLO, PCSK5, PDE1A, PDE2A, PDE4D, PDE4DIP, PDE7A, PDE7B, PDGFC, PDGFD, PDIA5, PDLIM1, PDLIM5, PDZRN3, PEAK1, PECAM1, PELI1, PGCKA1, PGM5, PHLPP1, PIAS1, PICALM, PIK3C2A, PIK3C2B, PIK3C2G, PIP4K2A, PITPNC1, PKHD1, PLAT, PLCB1, PLCB4, PLCL1, PLEKHA5, PLEKHA7, PLEKHG1, PLPP1, PLPP3, PLPPR1, PLSCR4, PLVAP, PLXDC2, PLXNA2, PLXND1, PODXL, PPARA, PPARGC1A, PPFIBP1, PPM1H, PPM1L, PPP1R16B, PPP1R9A, PPP2R3A, PPP3CA, PPP3CC, PRDM16, PRELID2, PREX1, PREX2, PRICKLE2, PRKAA2, PRKAG2, PRKCA, PRKCE, PRKCH, PRKN, PRLR, PRODH2, PRUNE2, PTGER3, PTH1R, PTH2R, PTK2, PTPN12, PTPN13, PTPN3, PTPN4, PTPRB, PTPRD, PTPRG, PTPRJ, PTPRM, PXN, QKI, RAB11FIP3, RALGAPA2, RALGPS1, RALGPS2, RALYL, RAMP3, RANBP17, RANBP3L, RAP1B, RAPGEF1, RAPGEF2, RAPGEF4, RAPGEF5, RARB, RASAL2, RASGRF2, RASGRP3, RASSF4, RB1, RBBP8, RBFOX1, RBFOX2, RBM47, RBMS1, RBMS2, RBMS3, RBPMS, RERG, RESF1, RETREG1, RFTN1, RFX2, RFX3, RGL1, RHOBTB3, RHOJ, RIMKLB, RIN2, RIPOR2, RNF115, RNF144A, RNF144B, RNF150, RNF152, RNF213, RNPC3, ROBO4, RORA, RP1, RPGR, RPS6KA2, RUNX1T1, SAMD12, SAMD5, SASH1, SAT1, SBF2, SCIN, SCN2A, SCNN1A, SDK1, SEC14L1, SEMA6A, SEMA6D, SERPINB6, SETBP1, SFMBT2, SGIP1, SGK1, SGPP2, SH2D3C, SH3BP5, SH3D19, SH3RF1, SH3RF3, SHANK2, SHANK3, SHE, SHROOM3, SHROOM4, SIM1, SKAP1, SLC12A1, SLC12A3, SLC13A1, SLC13A3, SLC16A10, SLC16A12, SLC16A7, SLC16A9, SLC17A1, SLC22A6, SLC2A3, SLC3A1, SLC43A2, SLC4A4, SLC5A12, SLC6A13, SLC7A8, SLC8A1, SLC9A9, SLCO2A1, SLCO3A1, SLIT2, SMAD6, SMAD9, SMCHD1, SMURF2, SMYD3, SNED1, SNRK, SNX29, SORBS1, SORBS2, SORCS1, SOX5, SOX6, SP100, SPAAR, SPAG16, SPIN1, SPRED2, SPTBN1, SRGAP2, ST6GAL1, ST6GALNAC3, STAG1, STARD13, STK32B, STK33, STK39, STOM, STOX2, STPG2, STRBP, STXBP4, SUGCT, SULT1C2, SUPT3H, SWAP70, SYNE1, TACC1, TACC2, TAMALIN, TANC1, TANC2, TBC1D14, TBC1D4, TBC1D5, TBC1D8, TBCD, TCF12, TCF4, TCF7L1, TEK, TFCP2L1, TFPI, TGFBR2, TGFBR3, THRB, THSD7A, TIMP3, TINAG, TJP1, TLL1, TLN2, TMEM117, TMEM204, TMEM213, TMEM232, TMEM255B, TMEM52B, TMEM72, TMPRSS2, TMTC1, TMTC2, TNS2, TOM1L1, TOX, TOX2, TOX3, TPD52, TRABD2B, TRHDE, TRIM2, TRPM3, TRPM7, TSC22D1, TSC22D2, TSC22D3, TSGA10, TSHZ2, TSPAN14, TTC28, UACA, UBE2E2, UGT2B7, UGT8, UMOD, USP53, UTRN, VEPH1, VOPP1, VWA8, WARS1, WASF2, WDFY2, WDR72, WNK1, WNK4, WWC1, WWC3, WWTR1, XAF1, XKR6, YES1, ZBTB16, ZBTB46, ZDHHC14, ZEB1, ZFHX3, ZHX3, ZNF366, ZNF385D, ZNF438, ZNF521, ZNRF3, ZSWIM6
